Paper: PMC11148184 (part 3 of 3)
Gene lists read by software from the paper's tables and supplementary files (Rummagene). Names were converted to human gene symbols, whatever the organism studied; row order is not kept.

Column: 44320_2024_32_MOESM7_ESM.xlsx-SuppTable6b-APMS-U2OS-PreyGene
Genes (2009): SNRNP200, CEP162, SF3B1, SYNPO, CENPC, H2AZ2, HUWE1, OXSR1, DDX3Y, NAP1L4, VPS13B, TNRC6A, PSMA2, ARHGAP42, HNRNPF, CCDC137, SEL1L, YWHAG, CEP250, PGRMC1, HDAC1, DPY30, CAPN2, COL14A1, CHAMP1, STRAP, POLR2A, SNU13, ACADSB, LRP1B, CLPX, CCPG1, SCP2D1, ZNF185, NUP155, MDC1, PGD, WNK1, ACLY, SPATA19, RTN3, IDH3A, EDA2R, SERBP1, ADAM20, SUB1, YARS1, NUP214, LAMB3, MTHFD1, MRPS31, OOEP, EIF2S2, EPB41L2, CBX8, APOL2, GLYR1, ATP5F1C, SMC2, ZNF438, STKLD1, ZNF497, MLH1, ADRM1, MRPS22, SPTBN1, APOA2, PSMB7, CASP8AP2, SKP1, CXXC1, RPS16, CWC25, SCOC, SLC35F6, HYOU1, TXLNA, NUP107, COPE, WASHC4, CSRP2, ACTR2, RPL36AL, UBXN1, MTMR4, RARS1, NCAM1, SYCP1, PHB2, PRPF8, LZTS2, PIKFYVE, NEB, PAPLN, SLC4A3, CAD, ATP1A1, SNRPD3, ATIC, NRXN2, MAT2A, PPIF, DDX41, NOL10, PRPF40A, NMT1, VTI1A, POLR3A, GOLGA2, NDUFS1, PSMD7, REST, RNF123, PABPC4, ELOC, VTA1, AGPS, KRTAP4-5, EEA1, CEACAM7, PMPCA, ALYREF, SURF6, RPL3, ATP1A2, ADD3, ANP32E, FZD1, GTF3C1, ABHD10, HNRNPH3, U2SURP, DCAF5, ATP13A2, SCAPER, UQCRC2, RPLP0, COX4I1, PRNP, C3, SRSF3, FASN, SNRNP27, RBM15B, NCAN, POP4, CCT4, DNAJA2, NVL, FOXR2, DDB1, EMD, CCAR1, DDX46, ETFA, HNRNPDL, LONP1, ORC3, MYO1D, MTR, FARSB, SNCAIP, EEF1D, FAM24B, ATAD3C, HSPA1L, RAB28, HDAC2, APMAP, INPP5B, PSMC4, CCT6A, IARS2, ZC2HC1C, KMT2A, PSMD1, NASP, CT45A2, MTDH, VIRMA, FXR1, XYLT2, CD2AP, CCDC47, ANP32B, DNM1L, RBBP7, RSL1D1, GOLGB1, AK2, UBAP2L, BRD2, RPS6, FNIP2, SPIRE1, PPIP5K2, AGBL4, MYO1B, NUP93, NELFE, YWHAH, KRR1, CCT8, DTD1, ATP5F1A, SRSF1, EPHA2, UPK3BL1, NEXN, RBBP6, RTN4, CLU, COPS3, PPAT, HMGN5, HK1, CCT5, ARL8A, DIDO1, PNN, KRT80, CFAP299, GOLIM4, AP2A2, SHANK2, HYDIN, PKP2, SSB, DNHD1, MAP1B, KPNA4, RBFA, LAP3, IVNS1ABP, ESD, SRRT, RPL5, C5, TTC21B, LUC7L3, RPS17, PICALM, UBAP1L, SSBP1, FKBP10, RNH1, WDHD1, RAB8A, RPL6, TAB1, ZFHX3, DSE, ZNF212, PDZRN4, ENOX1, ECHS1, KHSRP, CCDC88A, PHB1, DNMT1, SLC25A6, PRMT1, TCERG1, PKM, IFIT5, HMOX2, DNAJC21, AIFM1, ACADVL, CENPQ, TUFT1, MDGA1, SMARCC1, CCAR2, NSG2, RHOA, TBC1D10B, USP53, CDK2AP1, DDX6, CIAPIN1, MYH14, UBA1, RPL23A, NUP98, RPS15A, GLS, CLTA, CLIC1, MRPL14, AKAP12, HEATR6, MCM2, ATL3, PRPF6, NCKAP1, COQ5, TIMM13, DBN1, FBXL19, RSRC1, LMNB1, SYNCRIP, AIMP2, PALM2AKAP2, XPO5, RRP12, AJAP1, PRIM1, PTS, MCM6, MRPS18B, ARF5, PRKDC, F5, OIP5, EFHD2, HNRNPK, SMCHD1, MAIP1, LRRIQ1, CYCS, CD44, PCM1, KRT2, FAM50A, EIF3L, UBN2, MUC5B, CARMIL2, IPO7, H4C11, XCL1, EPRS1, DSPP, PELP1, TUBB4A, ACTN1, SEC23IP, DCTN1, SLC25A5, DNAH10, GBF1, RPS25, RPS26, AKIP1, LIAT1, BRD4, JUP, RPS2, G3BP1, STMN3, BCHE, HAT1, DHX38, DNAJC10, BUD31, NCAPG, SF3A3, ATAD3A, SCRIB, RAN, NACA, NELFCD, FMO1, ANKRD24, STMN1, SMARCD2, SPTY2D1, RPL24, DPM1, S100A10, EIF3CL, CUX1, ST13, RPS8, KIF18A, HSD17B10, SFXN1, STAM2, SH3BGRL3, FOXA2, NAT10, PSMD12, DDX21, CLASP2, NES, AIMP1, CDKAL1, ERAL1, SRPRA, GMPPA, NDUFB10, SND1, POLR1F, NUP205, SDE2, MCM3, DCTN2, PTPMT1, SEC24C, GAR1, ACAP2, UBR4, EME1, TSC1, TUBB3, BTF3, ERH, FLG, SERF2, ITGB1, RP9, EPB41L3, NUDC, CACYBP, LPCAT1, NDUFA10, PRDX2, ATP2A2, NOP2, SNRPB2, RPL11, H1-10, TWF1, TNPO1, BTRC, ENO1, EIF3B, TMC8, TFRC, DHRS2, TAPT1, SLC3A2, DEAF1, DNAJB6, GIGYF2, VARS1, SPTB, NUP188, PPT1, TXNDC5, NT5C1B, KNOP1, CAVIN1, NSUN2, CCDC15, FBN3, TBR1, CPSF6, DNAJC2, MFAP1, RAB14, XPO7, ABHD2, ATP6V1H, PRDX6, ABAT, SLC7A5, EIF3A, DOCK7, USP7, MYL12BP2, CCDC59, ARMCX4, PPIA, COPB2, RAB11FIP1, CSRP1, CSTF2T, EIF5, LMO7, SREK1, CIAO2B, BAIAP2, HNRNPC, WASHC1, TTF1, HP, TPM4, PSD4, PFDN4, LONP2, ANPEP, PSMB5, ZNF593, SACK1G, CTPS1, MATN4, USP9X, TRMT10C, PLAT, SCAF11, NF2, ACACB, KIR2DL5A, SUV39H2, RAB11FIP5, POLDIP2, CHD8, MSH6, SRSF2, CDC37, RPL22L1, PTMA, UTP14A, GANAB, PIK3C2G, COPS8, SLC35H1, CTTNBP2NL, PABPC1, RBM6, LRPPRC, RPL36A, GINS3, ERP29, SHMT2, TUBB4B, ABCB7, PLOD2, SLC1A5, DARS1, AKAP9, PPP2CA, PTPRG, CNN2, TAGLN3, TSPYL5, PLIN5, PSMA1, MICAL3, ALDH1B1, THOC5, NOP56, CWC15, SPIN1, TUBA1C, ARFGAP1, DENR, SNRPN, DGKB, ST18, CHMP7, LARP1, BRWD3, C1QB, SPATA31D1, HSPA1B, FDXR, CBL, AURKB, FBXO28, TPP1, RFX8, NDRG1, ANKRD26, TPM1, MCCC2, PPP2R1A, POTEI, CBX5, ZYX, ENY2, ADSL, GNPTAB, AP3S1, C1QBP, RAP1B, HDC, KMT5B, PPP1R7, OAT, GGA3, GDI2, BAG5, ZNF287, IGSF9B, HIP1R, KRAS, MYCBP, KRT10, INTS14, CS, WDR62, NET1, TRIM49B, DDX23, GON4L, CALM2, NLRP1, MON1A, COMMD10, DHX15, ATP5PF, CSDE1, TXN, MUC16, ELFN2, WFDC10A, ARF1, CRIM1, EIF2B3, SRP68, SUCLG2, GOLGA6L2, RCC2, RRP36, PRPF38B, CNOT11, COPRS, SREK1IP1, CHTOP, ANXA1, PFKFB3, METTL14, DRG1, THRAP3, FIP1L1, HM13, MIB2, CHCHD2, TRIM46, PTPN23, CRB1, RPL15, FAT1, ALPK1, HDAC4, ASPSCR1, TRIM43, ACTB, PPP2R1B, CYP26C1, CIT, GNAI2, PSMA7, CYB5R3, CAPZA2, SF3A2, TUFM, PDCD5, PFKL, PCSK1N, PNPT1, CWF19L2, ARL6IP4, NAE1, ANKEF1, PURB, CACNB2, GNG5, MYOM2, CTBP2, TMEM109, PPM1A, VPS13C, TPD52, OR10J1, SLTM, ATP5F1E, RAB10, GNG12, PSME2, GOPC, NLN, FRMPD3, IGFBPL1, SLAIN2, SCN10A, GRPEL1, MIA, ACTR1A, CRIPT, PGAM1, PRPF38A, RDX, FKBP3, ANXA2, ACTN4, SPTAN1, COXFA4, AIF1L, VAPA, CANX, OCEL1, UGGT1, P2RX2, TPI1, EEF2, RIOK1, DPM3, CARHSP1, MRPS7, OBSCN, TMA7, H1-1, SLC39A7, ALMS1, NIFK, LRRC47, TBC1D9, DDX1, SARS2, LAD1, ENAH, DDX5, TRIP12, PELI2, RPL12, EDC4, PRIMA1, LSM2, VCP, BMS1, SLIRP, FAM133B, PFDN2, BMX, CLASRP, PSMB1, MAP4, GNAT2, CIRSR, KAT6A, KLC1, BRMS1, ESYT1, SELL, GSPT1, MYL6, TPD52L2, OLA1, SNRPF, RBM39, S100A16, BCAT1, CNOT12, RAB11B, RPS13, PPP1R9B, NOP53, MAST4, CCDC51, MYH13, PRPF19, PCBP1, RRBP1, CLCC1, KRTAP19-2, GNPDA1, RET, MLLT11, EXTL3, HELLS, DSP, PF4, PDAP1, SAP30BP, RPSA, HNRNPA1, TSC22D2, SSR4, SDHA, CD70, TOP2A, KPNA2, CREG2, SNAPC1, TSLIG3A, FKBP4, RBMX, MATN1, IQSEC3, CARD14, PRPF31, DOCK2, RPL13, WDFY3, UBE2L3, BCLAF1, SLC2A13, ATP13A1, KDM2A, DPYSL3, RPS18, NRDC, ARPC4, BCAS2, MKI67, TAF15, RPL21, TJP2, FAF2, FAU, SEC23A, CBX1, EIF3C, PSIP1, TPM2, MESD, DIAPH1, EPHA3, GAPDH, BRD8, BUB1B, MYO6, GMPS, RBM43, SRP19, CAP2, UBAP2, NDC80, MOB1A, TIMM50, LUC7L2, HSPB1, DDX17, WDR81, CTNNA1, ARPC2, OTUD4, SLC39A14, CLUH, RICTOR, GNAS, DDX39B, SMC1A, NOC4L, CMAS, CHORDC1, STK38L, TUBA4A, EIF4G2, HSP90B1, AQR, TUBA8, PPIB, SIPA1L3, ARL1, ALDH18A1, RTKN2, RPL31, H1-2, RPL23, RPA2, SIPA1L1, FAM120A, RPS11, TRAK2, C11orf58, LIMA1, MRO, RANBP2, ANP32A, GPHN, PHGDH, ZNF839, SETD5, RPS4X, PARP12, PLEK2, EIF4E2, CTDP1, TK1, BCKDK, ATP5PO, API5, PI4KA, CDK12, ERMAP, U2AF2, ECPAS, EEF1B2, HMGCS1, POLR1A, LRBA, SORL1, UTRN, MYH1, PRDX1, HSPA12B, SYCP2, WTAP, ZC3H4, CHID1, ZNF774, CLIC6, NRXN1, RBM26, RAB2A, LMAN1L, TNK1, PLAA, P4HB, SPESP1, PPP1R10, POTEE, IMPDH2, MARCKSL1, GSN, NUP37, CYFIP1, SNRPG, HNRNPA0, EPS15L1, C12orf43, GRSF1, ANO4, PSMA4, CUX2, MAD1L1, LUC7L, PTGES2, FER, CBX3, LUZP1, ABLIM1, EIF3J, ZFP91, RPS5, CHD4, HSPA5, BARD1, G6PD, HSPG2, ANKRD36C, RBM44, KIN, SNRPA1, PPP6R3, SON, MRRF, OXCT1, IARS1, PSMA6, SRP72, PPA1, PAICS, COPS6, TUT4, MFHAS1, PROSER2, CCDC66, MAPRE3, PPIL3, UGDH, GPD2, FLNB, LIG1, CDK1, ATXN10, ELMOD3, TCOF1, VAT1, LRRFIP1, PSMB2, FIBP, ETNK2, HOOK3, EIF3E, NSFL1C, SYNRG, PPIL4, DRC11, PPP1CA, ZNF281, DDX3X, TUBB2A, SMARCC2, VAMP2, TAGLN2, SLC25A3, RBM5, FAM162A, TUBA3D, RPS7, SPINDOC, HSD17B4, PTPRZ1, TIMM44, HADH, IER3IP1, AP1G1, ZNF831, TSGA10, PRRC2A, PLOD3, YBX3, PFDN1, EIF3I, SPATA31H1, RPN2, EEF1G, HMGB2, TRAP1, CTTN, HLA-DRB5, RAB3GAP1, PTMS, AFG2A, VCL, RPS21, BICD2, IPO8, PSPC1, RAB3B, PFN1, ARCN1, TMEM86A, CLEC12A, RPL35, WDR1, RAI14, PPWD1, PRMT5, PSAT1, EEF1A1, SPIDR, GRIA4, HMCN1, PFKP, CENPF, TRMT1, SNAP47, CWC22, ATAD5, PARP1, DEK, MED1, SNRNP70, RELA, POTEJ, TLN1, REEP5, MAP2K7, ACVR1B, ACIN1, RFC5, FDFT1, SMC3, PSMC2, ZNF326, SLC4A8, CFAP184, SF3B4, INF2, VWA8, MAGED2, GTF2I, COL13A1, ADAMTS2, EIF2B5, MYH11, ELAVL1, SGTA, AFF4, RPS10, PRKCSH, MGA, ACOT2, NME1, ITPKB, MTREX, WDR33, KRT1, PCNA, DTL, TRIP10, SPTBN5, ACOX2, PRAMEF13, NONO, ATP6V1A, LRP1, DCTN6, USP15, DDOST, EZR, RBBP4, RPS9, ETFB, PRTG, RPL37A, STK38, POLR2B, PUF60, CACTIN, SARNP, FRS2, ATP5MG, DYNLL2, KATNAL2, CNTN1, FH, NOP14, SET, KHDRBS1, NUMB, PSMA3, DECR1, SART1, NUCB1, EDF1, SF3B3, MYL12B, RPS15, SERPINH1, INTS12, TRRAP, COX7B, MORC3, RBM15, CUL4A, PMPCB, TMEM214, CKAP5, ALDH7A1, APEX1, BRCA2, DNAJB12, RABL6, GDI1, GNAI3, NUP62, SNRPE, OPA1, MROH8, DSG1, NCAPD2, RPL10, MYO5A, SYNE1, SSRP1, RBMX2, RACK1, JPH1, RANBP1, C6, MYBPC3, MISP, RUVBL2, HSPE1-MOB4, DDX27, ATG10, MOB2, NPM1, CPSF7, HADHB, TACC3, EHD4, FBN1, PPP1R13L, HDGFL2, CAPRIN1, IDH1, GPATCH4, CNN3, CLTC, PYCR1, USO1, TRIM28, EIF5A, DBNL, NUP43, HMGA2, SLC6A5, ACAT1, ZMAT2, RPL29, RPA3, HSBP1, KPNB1, CCN1, KRT222, TGOLN2, GALNT15, ATRX, MSH2, PRDX4, PPM1B, CIRBP, RCN1, PSMA5, ZNF462, VASP, LSM14A, NDUFB11, CALU, BSN, YWHAZ, ZNF638, ESF1, FAM32A, MRE11, KLC2, RPL18, CAND1, NUDT21, RANBP10, HNRNPAB, STOML2, ADAMTS10, PNPLA8, STARD7, ZRANB2, NPLOC4, AARS1, USP5, CSNK2A2, CCNT1, ERO1A, TPM3, SYNE2, ALB, CSE1L, C1orf35, CTNNA2, CAPZB, RPS27L, SRPK1, ACTR1B, PPP2R2A, ZC3H11A, ATXN2L, HNRNPU, DNAJB11, U2AF1, SCP2, PSMB3, NT5C2, COPS2, GTF2F1, FSAF1, LARS1, HSPBP1, DST, ERVMER34-1, FRG1, CALR, CCDC73, NDUFS3, ALKBH1, GTF3C3, UBL4A, DYSF, UGP2, MYH9, BAZ1B, RPL26, PPP2R5E, PCDHA2, TSR1, CD46, RBM12, ARGLU1, DCAF1, PSMC5, RHOXF2B, CHERP, JAM3, CFI, LGALS1, KCNK10, RBM34, PRRC2B, B3GALT5, MAGEB2, XRCC5, NUDT18, MTA2, ACSS2, COIL, TTC4, TPTE2, PFN2, SNIP1, TP53BP1, RTF2, CACNA1B, TUBB6, DLAT, RELL2, RPL4, TMBIM6, KAZN, RAB35, CARS1, XIRP1, MANF, FMO3, ZC2HC1A, SMARCE1, RPLP2, TOMM70, RRP15, ATP5IF1, EIF3F, FSCN1, KRT84, PPIG, GRID2, RTRAF, RPLP1, NUP50, DNAJC7, YLPM1, NGDN, PDS5B, RNF213, AHSA1, CLEC12B, SF3B2, RIF1, EWSR1, DNAJB2, RFC2, HSPA4, DDX47, DLST, RFC3, SF3B6, COPS5, RPS19, AHNAK, BCAS3, HNRNPH2, ZNF300, C9orf43, DNAJC14, STAG2, IPO5, SYNJ2BP-COX16, PSMB4, RAE1, RPS14, CBLB, PSMD4, XRCC6, WDR87, RPP30, VBP1, ZNF587B, RPL7, CTSB, NAA11, RP1L1, MORF4L2, DCD, RPL17, RPL28, COPG1, DMAP1, DNAJA1, MYO18A, TXNDC12, FRAS1, MDH2, LMNA, SPTBN2, KARS1, PSMD8, PNP, ADAMTS12, FAM120C, NUMA1, ERG, SAFB, SKOR2, PA2G4, REV3L, WDR74, RRP9, FMO4, RPL27A, RTCB, PSMD13, RPS3A, P4HA2, PSMD2, SF1, PRP4K, IMMT, NUCLEOLIN, LBR, RAVER1, CDYL, MCAM, PRPSAP2, PRRC2C, TYMS, NAP1L1, GATAD2B, SPECC1L, HNRNPM, BLK, SLC7A14, RRP1, KRT86, KALRN, NCBP3, KIF11, PTK7, C4A, HSPD1, ZNF70, TXN2, RPL27, MYH10, HAX1, CAP1, YWHAB, RAB5C, CCT2, CTSO, PPP1R18, TMCO2, PNMA3, RPS20, LDHA, TIMCC, EIF3K, NIPSNAP1, DCTN3, TCF20, EIF4G1, PES1, CYC1, LSM1, CCDC124, CLASP1, MEGF6, TAF4, THBS1, COG5, CLP1, NFKB2, PGRMC2, SFSWAP, LSM4, CIAO1, CAMSAP3, PAPPA2, HCCS, NKAPD1, RAB7A, UPF3B, FRYL, RSRC2, POGZ, GSTO1, TMPO, SPATS2L, TNXB, PSMD3, TCEA1, RCL1, ROBO1, C19orf33, DDX42, NUP85, PACS2, ADCY8, ILF3, HORMAD2, GALNT14, KTN1, DYNC1I2, POLR3C, PRSS53, MBD3, NUP88, NT5DC2, PFKFB2, AHCY, MCM4, ASNS, PRPS1, CTNNB1, RSAD1, FDPS, GDF10, PIWIL4, C20orf203, RPL34, GFPT1, CDC42, DHX9, STIP1, TPR, NUP160, GID8, SLC12A2, CBS, KRT9, CHMP6, GRID2IP, CSTF3, PCLAF, DNAH7, MACF1, PLIN3, HMGB1, NOLC1, TCHP, CCDC144A, RYR3, SHROOM3, ABCF1, ANLN, SRPRB, ALDOA, CHD6, JPT1, ATP5F1D, XPO1, PTBP1, SPC24, IPO4, EIF3M, MSN, H2AC8, ESCO2, CFL1, EXOSC10, TAF3, DKC1, EIF5B, GNL3L, RRM2, MYO1C, TAF2, ACTBL2, SEC22B, PDIA6, SFPQ, USF3, PHKA1, CNTRL, WBP11, OGFR, TRIM21, SCARA3, ALDH2, NIPSNAP2, CUL2, RCN2, ARHGAP32, RFC4, KIF5B, SEC61A1, ELOB, EIF2A, RBM3, FARSA, DISP1, LTV1, HDGF, PRKAR2B, KIF15, PPP1R12A, ROCK2, GRHPR, LDHB, RPL22, MATR3, FBXW8, AHCYL2, DNMT3A, CSPG4, RPL35A, PRDX5, NDUFA9, NTHL1, NME1-NME2, MPRIP, RNF180, AP1B1, SEC31A, MGAM, UNC13C, PNMA8B, MLLT6, RPS12, LYAR, RBM10, OR6N2, ALG13, PPP1CC, KRT8, RPL7A, PAM, TCP1, PGK1, SPAG9, ARID4A, FNTA, ROCK1, XRN2, TUBGCP5, COPZ1, YBX1, MCM5, FUBP1, METTL3, POLD3, KRT19, TGM2, HNRNPA2B1, EIF2B2, EIF1B, SNW1, FLNC, WDR77, GPS1, DACT1, POLA2, TATDN2, NPY2R, RIMS2, SRSF7, H3C7, LETM1, EVPL, RPL9, MTHFD2, GPRASP1, AKAP8L, GATAD2A, SCN2A, TBC1D13, PHKB, YWHAE, DFFA, PDLIM7, SCAMP3, DENND4A, PRPSAP1, CCT3, P4HA1, DYNC1H1, SPIN4, HNRNPL, HADHA, CFL2, PER2, SMU1, LRRC59, RDH11, SRSF11, GRIPAP1, WNT5B, PDCL3, NUCB2, PSMD11, CCDC6, SNRPD2, ZC3H18, SF3B5, MYL9, SPIN3, FAM76B, SLC26A6, BRIX1, ENO3, COG1, H2BC3, RPS28, GCN1, COPS4, RPS23, PNO1, GEMIN2, KPNA1, BOD1L1, RYR2, CTSC, TTN, CCDC43, IPO9, MSL3, HECW1, RPL38, SLC4A11, PDHA1, VPS35, CCT7, WDR82, RFC1, BAG3, MPHOSPH10, NUFIP2, EIF2S1, TTC7B, CCDC60, EIF6, ILF2, DPYSL2, SRRM1, EIF3H, PHF3, SUPT5H, GINS2, TMX1, TUBA1A, PSMB6, COPB1, CCDC150, HMGB3, LSM8, HNRNPH1, H1-0, TMOD3, MCM7, LONRF1, ATP6V1G1, LASP1, POLDIP3, HNRNPA3, ACTN3, MDH1, EXOC6, DSG2, COPA, HMGA1, PTGES3, GRIK3, KRT18, RAB1A, NSRP1, UNC45A, IQGAP3, PRDX3, PILRA, HMGN1, RBM27, SPAST, EIF3D, CCDC154, NUSAP1, MTA1, YARS2, THOC2, FUS, TSN, PSMC3, FEN1, AASDHPPT, DCAF12, PRSS1, RBM14, CHCHD3, RAB1B, PSMD14, HSPA9, NDUFA5, H2AC21, ZMAT5, ARHGDIA, OLFML2A, COQ9, RBBP8NL, TAF12, NIPAL4, NXF2, PDHB, PDS5A, POM121C, TUBB, EIF4H, E2F7, ZCCHC17, ATP5F1B, OR4C13, PDCD6IP, RBM25, DNAJC13, CPNE6, LRTM3, ACO2, PSMD6, GNA13, PHKA2, TG, RCC1, SEC61B, PSMD5, GNB4, HSP90AB1, RBM28, UNC13B, ATP2C1, CYP2C19, LYPD5, POLR2C, ACTR3, PDIA3, PCNT, BUB3, LIMS1, COPS7A, WDR24, KIF2C, ACTC1, ATP6V1B2, SFN, CORO1C, ZFR, TWF2, HEXIM1, FHL2, H2BC5, TYRO3, CSNK2A1, GLUD1, CDV3, DMRT2, GART, NKAP, UBQLN2, PVR, ZCCHC7, TSLIG3B, TUBB2B, ELP1, ACTA1, LMNB2, KDM1A, CHD5, UROD, ASIP, FTO, BABAM1, GOT2, SMC4, PTPRJ, PAX1, GSTP1, SLAMF9, KIAA0513, PIP5K1A, WARS1, HNRNPD, NEFL, EFTUD2, ERC1, EPN3, DDX19B, PDLIM4, HSPA8, EEF1A2, ZC3H13, RPS29, NOMO2, C10orf120, BSG, NIN, AKAP1, MAGEA4, CALD1, SCNN1D, ABCE1, PPM1G, NTPCR, TOMM34, PINX1, PLEC, VPS11, KCTD2, HDLBP, CTNND1, ST3GAL5, RPA1, SRSF6, LHX1, HSPH1, SORCS1, CCNT2, ARRDC3, USP17L3, PIP4K2C, FLII, PCF11, CORO2A, BLTP3B, MYH7, EXT1, PSME1, SLU7, SLC25A1, TOP1, BRAP, HSP90AA1, PCBP2, RPS24, RECQL, TLR9, UAP1, PGAM5, TFG, CYP51A1, NAA15, EIF4B, PIN4, MAGEA10, ADNP, MTCL2, SNRPD1, ZFP64, EPHB4, BRAT1, BAG2, EIF3G, MTHFD1L, NCOR2, PSMC6, SLC28A3, PDIA4, IQGAP1, ETF1, YWHAQ, HMGN2, PRKAR2A, CYB5A, MTRFR, ELOA, SRRM2, EXOSC9, PCDH11X, USP48, ALOX5, PIP5K1B, TARS1, RANGAP1, ATP5PD, ACAD9, LAMA5, CLNS1A, SPPL2B, CPSF1, FBL, RPS3, APC2, PCNP, KMT2C, NARS1, KIF20B, ADAMTS5, EIF2B4, ZAN, RAD23B, KIF4A, PALLD, MAP1A, CCDC112, ATP5PB, RUVBL1, SYMPK, FLNA, DHX29, EIF4A1, DIABLO, NOP58, BIRC3, DDX56, PSMC1, FNIP1, MMS19, CLIC4, COX5A, ARF4, AHSG, FAM171A1, LRRFIP2, MAGEA11, TARDBP, RPS27, ME2, HSPE1, RPN1, EIF5AL1, RAC1, CAPZA1, EIF4A3, DGKK, CLEC18B, SNX29, TJP1, PSME3, VIM, CMBL, SNRPC, EIF1AY, PFAS, RALA, ADO, ITPRID2, PNISR, TANC1, RPL19, RPL13A, CYFIP2, OR5B17, KRT17, SGCB, STAT3, LAMC1, AHNAK2, MTHFR
